Paper: PMC8614246
Gene lists read by software from the paper's tables and supplementary files (Rummagene). Names were converted to human gene symbols, whatever the organism studied; row order is not kept.

Column: animals-11-03158.nxml--Primer
Caption: µL diluted cDNA, and 200 nM of the respective primers, which are listed in **Table 1**  Primer sequences used in real-time PCR analysesSTSβ-ActinOATP-BOATP-EOATP-DOATP-A
Genes (5): SLCO1A2, SLCO2B1, SLCO3A1, SLCO4A1, STS
